Source: Rummagene, which extracts columns of genes from supplementary tables. Genes are given as human symbols even where the study used another organism, and not in the table's order.

Genes (198): ABCE1 ACACB ACBD3 ACLY ACSL3 ACTBL2 ACTN4 ACTR2 ACTR3 ALDH18A1 ALDH3A2 ALDOA ANKLE2 APRT ARF4 ARF5 ARPC2 ARPC3 ARPC4 ATP2A2 ATP5F1A ATP5F1B BOLA2B BRIX1 CAD CALU CANX CAPZA2 CCDC47 CCT4 CCT7 CDK1 CDK5RAP3 CDKAL1 CENPV CKAP4 CKB CLCC1 COPA CPD CSE1L DDRGK1 DDX18 DDX27 DDX50 DDX54 DST EBNA1BP2 EFTUD2 EIF2S1 EIF2S2 EIF4A1 EIF4A3 ELAVL1 EMD ESYT1 FAF2 FAM47E-STBD1 FNDC3A FTSJ3 GANAB GAPDH GART GNL3 GOLGB1 GORASP2 GPI GRAMD1A GTPBP4 H2AZ1 HACD3 HAGH HBD HNRNPUL2 HSD17B10 HSP90B1 HSPA5 HSPD1 IMPDH2 INA JPH1 KHDRBS1 KPNB1 KTN1 LBR LEMD3 LMNA LMNB1 LMNB2 LRBA LRRC59 MCM2 MCM6 MTDH MTHFD1 MYBBP1A MYH10 MYO1B NAT10 NDC1 NOC3L NOL9 NOP16 NOP2 NOP58 NSA2 NSUN2 NUP155 OSBPL8 P4HB PCNA PDCD11 PDIA3 PDIA4 PDZD8 PGRMC1 PGRMC2 PHF6 PPA1 PPIA PRKDC PTPN1 RAB10 RAB14 RAB7A RAB8A RABL3 RALY RBM14-RBM4 RBM28 RBM34 RPF2 RPL10A RPL12 RPL26L1 RPL34 RPLP0 RPS12 RPS16 RPS17 RPS18 RPS20 RPS5 RPSA RRP12 RRP1B RRP9 RRS1 RSL24D1 RTN4 SEC13 SEC16A SEC23IP SEC24A SEC24B SEC31A SERPINH1 SHMT2 SLC30A1 SMPD4 SNU13 SOAT1 SPTAN1 SPTBN1 SRP72 SRPRA SRPRB SRSF1 SRSF6 SRSF7 STAM2 STIM1 SUPT16H SURF6 SYNE2 TACC1 TCP1 TMEM33 TOP1 TOP2A TOR1AIP1 TPI1 TRAP1 TRIP11 TUFM U2AF1 UBA1 UBXN4 UCHL1 USO1 VAPA VAPB VRK2 YKT6 YWHAG YWHAQ YWHAZ ZC3HAV1
Column: 10875_2020_745_MOESM4_ESM.xlsx-Sheet2-Unnamed_2
Caption: 69 significantly (p < 0.05) altered protein-protein interactions between Pro58Ser-mutant and WT IL2RG (Table **S7**)  (XLsX 51.4 kb)

Genes (8): AOPEP C2orf78 HOMER2 IL2RG NEO1 PHKA1 POU3F4 ZNF717
Column: 10875_2020_745_MOESM3_ESM.docx-3-Gene; 10875_2020_745_MOESM3_ESM.docx-3-Gene_id
Caption: very low. Plasmacytoid dendritic cells (DCs) comprised only 0.02% of the total leukocytes (Table **S1**)  (DOCX 70.4 kb)

Paper: PMC7142052
